Gene lists read by software from the paper's tables and supplementary files (Rummagene). Names were converted to human gene symbols, whatever the organism studied; row order is not kept.

Genes (11): CCL20, CRP, CXCL5, GDF15, HGF, IFNG, IL10, IL22, IL6, TIMP1, TNF
Column: 43856_2025_1277_MOESM1_ESM.pdf-11-Table_S12_Univariate_coxph_for_all_significant_biomarkers

Paper: PMC12789063
